Paper: PMC11589429
Gene lists read by software from the paper's tables and supplementary files (Rummagene). Names were converted to human gene symbols, whatever the organism studied; row order is not kept.

Column: AJMB-16-251.nxml-Table_1-Gene
Genes (5): GAPDH IL10 IL2 IL4 IL5
